Paper: PMC9188220
Gene lists read by software from the paper's tables and supplementary files (Rummagene). Names were converted to human gene symbols, whatever the organism studied; row order is not kept.

Column: 12957_2022_Article_2663.nxml--Gene
Caption: After quality control, we retained 48**2**  Alleles distribution of the top 10 significant SNPs related to gastric cancer riskNLINC01714PKN2RAPH1NEK10RBMS3, LINC01985HMX1SLC9B1SLC25A48TRERF1SUPT3H
Genes (8): SUPT3H, NEK10, HMX1, SLC25A48, RAPH1, TRERF1, SLC9B1, PKN2

Column: 12957_2022_2663_MOESM2_ESM.docx-0-Gene
Caption: distribution of gene frequency and genotype of all 31 loci were shown in Table **S2**  Additional file 2: Table S2. Alleles distribution of SNPs significantly associated with gastric cancer risk
Genes (22): GDPD5, SNX32, ESRP1, CERS4, C8orf34, PKN2, XKR7, PRICKLE1, SEZ6, TRIB3, SLC9B1, NEK10, FGF11, SMAD3, HMX1, PIP5K1B, RAPH1, SLC25A48, TRERF1, ATP1A3, SUPT3H, PLXDC2
